Paper: PMC3960610
Source: Rummagene, which extracts columns of genes from supplementary tables. Genes are given as human symbols even where the study used another organism, and not in the table's order.

Column: bjc201430a.pdf-1-Unnamed_0
Genes (20): BRCA1 CDH1 RAD51C BRIP1 STK11 BRCA2 MSH6 MLH1 MRE11 MSH2 RAD50 TP53 PTEN ATM BARD1 PMS2 PALB2 MUTYH NBN CHEK2

Column: bjc201430x1.doc-1-Gene
Caption: Click here for additional data file
Genes (12): RAD51C PALB2 MLH1 RAD50 BRCA2 MSH6 MRE11 MUTYH CDH1 PMS2 TP53 ATM

Column: bjc201430x1.doc-2-Gene
Caption: Click here for additional data file
Genes (5): NBN MLH3 STK11 CDH1 MSH6
